Paper: PMC10974717
Source: Rummagene, which extracts columns of genes from supplementary tables. Genes are given as human symbols even where the study used another organism, and not in the table's order.

Column: CAM4-13-e7137-s001.docx-6-GENES
Genes (14): CDK4, KIT, RB1, NOTCH2, BRAF, KRAS, TERT, MDM2, NF1, CCND1, CRKL, ARID2, FGF19, NRAS
